Paper: PMC11271530
Source: Rummagene, which extracts columns of genes from supplementary tables. Genes are given as human symbols even where the study used another organism, and not in the table's order.

Column: 41467_2024_49824_MOESM4_ESM.xlsx-Supplementary_Data1-Supplementary_Data1_Differentially_expressed_genes_of_major_cell_types
Genes (80): TCL1A MT1G CD3E PAX8 SEC11C CD3D KRT7 CCL5 RALGPS2 GZMK TG VWF COL1A2 MS4A1 RAMP3 MKI67 LYZ CLDN4 BGN DERL3 TAGLN ACTA2 H4C3 HLA-DRA GPX3 CD74 COL1A1 PCSK1N TYROBP CCL4 CALY IFI30 GRP IL7R JCHAIN IRAG2 AQP1 TSHR CHGB PECAM1 FLT1 CD37 IL32 CST7 SCG2 CD83 C1QC CD7 IL1B PLPP1 BANK1 FCER1G C1QA CALCB H1-5 S100A8 MEF2B RAMP2 SCG5 RGS5 HMGB2 NHERF2 CALCA CD24 FCER2 MYL9 IGFBP7 CD79A MZB1 CLEC3B C11orf96 STMN1 S100A9 SLC26A7 TPO PLVAP NKG7 C1QB TPM2 CHGA

Column: 41467_2024_49824_MOESM5_ESM.xlsx-Sheet1-Supplementary_Data2_The_top_10_differentially_expressed_genes_between_PTC_tumor_cells_and_MTC_tumor_cells
Genes (59): CTSB SCGN APLP2 CLDN1 UCHL1 IGFBP6 CALCA ANXA1 GRP ZFP36L1 TMEM176A FN1 TSHR MAP1B SCG2 PHGR1 CXCL14 SST SEC11C CXCL2 NSG2 CALY MGST1 TFF3 VGF TG EDN3 BEX1 TACSTD2 CHGA CCN1 EEF1A2 CHI3L1 ECRG4 LGALS3 GFRA4 ASCL1 CEACAM5 NPW SCG3 MET CHGB SFTPB HOPX CALCB PCSK1N PRSS23 CAMK2N1 SLC34A2 CD74 PAX8 TMEM176B HLA-B KRT19 SCG5 DEPP1 SERPINA1 ZCCHC12 NPC2

Column: 41467_2024_49824_MOESM6_ESM.xlsx-sheet1-Supplementary_Data3_The_top_10_differentially_expressed_genes_of_T_cells_subpopulations
Genes (123): NCR3 HOPX CCL3 LST1 RSAD2 ACTN1 TRABD2A CD74 HSPA6 FOS DUSP4 FOXP1 CD40LG MT1E RORA IFIT1 IL23R GPR183 IL4I1 KLRD1 FOSB PDE3B IL2RA NELL2 CCR6 TCF7 AQP3 HLA-DRA GNG4 PFKFB3 CXCL13 NFATC1 METRNL MT1F TNFRSF1B FGFBP2 MX1 ANXA1 TYROBP MT2A XCL1 NKTR CRTAM CD8A LDHB JUN DPP4 TNFRSF18 IFIT3 NR4A1 GZMB LEF1 PTPN11 PDCD1 IFI6 NKG7 KLF2 PLEK CCR7 CD200 GZMK SPON2 CX3CR1 HSPH1 FCER1G FOXP3 KLRG1 MT1X LMNA LAG3 CD55 ITM2A CCL4 ITM2C TNFRSF9 DUSP2 HLA-DRB1 CTLA4 IFIT2 IL7R SELL KLRC1 IFNG HSPD1 GNLY PRF1 TNFSF9 HSPA1B IFI44L LY6E ISG15 ISG20 TOX2 FCGR3A SPINK2 SLC4A10 CD8B STAT1 AREG IL6ST MT1G OAS3 XAF1 KIT MX2 NFKBIA TNFRSF4 GZMH ZNF683 TMIGD2 HSPA1A NOSIP AUTS2 CEBPD IL21 LAIR2 EOMES BATF FXYD7 KLRB1 TNFAIP3 CCL4L2 ABLIM1

Column: 41467_2024_49824_MOESM7_ESM.xlsx-sheet1-Supplementary_Data4_The_differentially_expressed_genes_of_CD8_T_cells_CD4_T_cells_NK_and_ILCs_between_PTC_and_MTC
Genes (143): MT1X RASGEF1B AOAH SAMSN1 KLF6 CD69 ANKRD36B ZFP36L2 ARPC5L PFKFB3 S100A4 BHLHE40 HLA-DRA GIMAP1 SOCS3 PSMB8 KLRC1 IRF9 PPP1R15A GIMAP4 DUSP1 SORBS3 CARD16 TNFAIP3 TENT5C RNF213 PTGER2 CD27 FOSL2 JUND SBDS DUSP4 STAT1 TUBA1A NR4A1 TIGIT AREG LIMD2 MYBL1 METRNL ITM2A PTPRCAP EOMES ISG20 TSC22D3 HSPA1A RORA HLA-A ZBTB38 LGALS3 CD55 IFI6 RGS1 FOSB CITED2 IER5L CST7 ALDOA IKZF3 HLA-DRB5 RGCC GIMAP7 ISG15 VIM HLA-DMA CXCR4 LMNA ZFP36 LTB ANXA1 HLA-DPA1 CD52 XBP1 CMC1 PTMS H3-3B COTL1 BTG2 TIPARP SH2D1A ARL4A GZMK LAG3 SRSF5 MYADM SLC2A3 NKG7 CD74 STK17B FKBP11 FTH1 CSRNP1 HLA-DQA1 HOPX HLA-DRB1 YWHAQ TOX PABPC1 HOOK2 KLRB1 XCL2 SLA LYST JUNB SELENOK TOB1 PSME2 GPR65 PER1 PPP1R14B GIMAP5 CTSA GZMA PDE4B IFITM2 UBE2L6 HSPB1 UCP2 TGFB1 CTSC TAP1 G3BP2 NR4A2 RNF19A TAGLN2 XCL1 PERP JUN H4C3 PTGER4 RHOB PDE4D ZNF683 HLA-DQB1 PSMB9 GADD45B S100A10 HSPA1B HLA-DPB1 IL7R PRNP CORO1A H1-4

Column: 41467_2024_49824_MOESM7_ESM.xlsx-sheet1-Unnamed_1
Genes (110): SMAD7 CSRNP1 LGALS1 TNFRSF4 IFNGR1 PIK3IP1 PIM1 CD27 KLRB1 S100A4 CD69 STAT1 HLA-DRB1 AHNAK GLIPR1 DNAJB6 ISG20 CD52 VIM MYADM IL6ST NR4A1 ITM2C SMCHD1 HOPX KLF6 ADGRE5 ANKRD28 S100A10 IVNS1ABP TIGIT DNAJA1 CARD16 BATF GADD45B DUSP1 CD99 CD40LG METRNL TNFRSF1B H4C3 SMAP2 TENT5C H3-3B RGCC IFI6 LTB HSPB1 JUND FOS JAK3 ZFP36 CAPG BHLHE40 SLA LIMS1 FKBP5 DUSP4 PNP NEU1 HLA-A CRIP1 MT2A PER1 GZMA ANXA1 IER2 YWHAQ FCMR TUBA1A SLC7A5 TAGLN2 CLEC2B CD7 SELL TUBB4B DNPH1 CXCR3 RGS1 CDKN1A UBE2S LMNA PFKFB3 GLCCI1 CCL5 TMA7 CALCA H1-4 FOSB RNF19A ITM2A CTLA4 HSPA8 ISG15 TNFRSF18 JUN FOSL2 UCP2 BIRC3 TNF PPP1R15A PHACTR2 ARID5B CTSC PIM2 TGFB1 EPSTI1 XBP1 ANXA2 EZR

Column: 41467_2024_49824_MOESM7_ESM.xlsx-sheet1-Unnamed_2
Genes (88): MDFIC MTSS1 P2RY8 PDE7A ITM2C PDCD4 ACAP1 CHCHD10 GZMH S1PR1 PLEK GZMK HLA-DQB1 PTMS HLA-B HSPB1 ABHD17A EFHD2 SPON2 PPP2R5C RORA RGS1 TMSB10 S100A4 TTC38 HLA-DRA ZEB2 PPP1R14B ITGAE C1orf162 KLF2 KLF3 CD52 PXN FCGR3A ARL4C LGALS3 IKZF3 TBX21 CKLF HSPA1B PTGER2 CD300A FGFBP2 DNAJB1 NPC2 KRT86 KLRC1 RASGRP2 BHLHE40 CTSA CYTH1 CD7 CD63 S1PR5 PRF1 LITAF KLRF1 XBP1 CTSD GZMB PLAC8 TENT5C HSPA1A ZNF683 CD96 COTL1 CCL4L2 PRSS23 VCL CXCR3 C1orf21 H4C3 LTB GNG2 ITM2A TGFBR3 CALCA ADGRG1 PLP2 ANXA1 MYOM2 NKG7 CX3CR1 TOB1 S100A10 SSBP3 XCL1

Column: 41467_2024_49824_MOESM9_ESM.xlsx-Sheet1-Supplementary_Data6_The_gene_signatures_used_in_the_study
Genes (6): IL7R TCF7 CCR7 SELL LEF1 LTB

Column: 41467_2024_49824_MOESM9_ESM.xlsx-Sheet1-Unnamed_1
Genes (12): PRF1 FASLG TNF GZMK GZMA GNLY GZMB GZMH IFNG GZMM IL2 IL2RA

Column: 41467_2024_49824_MOESM9_ESM.xlsx-Sheet1-Unnamed_2
Genes (30): ITGAE TRAF5 PAG1 KIR2DL4 DGKH TNFRSF1B PHLDA1 CD7 AKAP5 TOX2 RDH10 ENTPD1 PTMS CXCL13 CCL3 LYST CXCR6 RAB27A FAM3C PDCD1 IFNG SNAP47 CD27 CTLA4 HAVCR2 TIGIT SLA CSF1 TNS3 LAG3

Column: 41467_2024_49824_MOESM9_ESM.xlsx-Sheet1-Unnamed_3
Genes (158): DCTN3 CAPZA3 CTSE MR1 CLTC SEC31A PSMB8 SEC13 ITGAV RACGAP1 AP1M2 CD207 PSMC3 KIF15 ARF1 PSMD9 DYNC1LI1 AP1B1 PSMD13 PSMA7 TAPBP ERAP1 CD36 VAMP8 BCAP31 KIF3C SEC24B CALR PSMD3 CLEC4A PSMB4 KLC1 HFE DCTN4 RILP CD209 NCF4 AP2B1 PDIA3 PSMB1 CTSL PSMB7 PSMF1 SH3GL2 KIF4A ACTR1A PSMB10 NCF1 PSMA2 KIF3B PSMA3 ACTR10 TAP2 PSMD14 FCGR2B DCTN5 PYCARD PSMD1 PSME1 PSME3 SPTBN2 SEC22B PSMD6 DCTN1 SEC24A ERAP2 PSMD11 AP1S3 AP1M1 TREM2 PSME4 CAPZA2 CHUK KIF4B RAB7A PSMC6 IKBKB PSMB5 SLC11A1 VAMP3 PSMD12 PSMA6 PSMA5 SEC24D LAG3 PSMC1 AP2A2 DNM2 KLC2 PSMA4 AP1G1 CTSV PSMB3 CAPZA1 CLTA KIF5A PSMD5 PSMD2 ITGB5 PSMB6 NCF2 KIF11 LGMN CAPZB TRAF6 SNAP23 PSMB11 CENPE DYNC1LI2 KIF2C CANX CTSF KIF3A PSMD4 KIF22 DYNLL2 PSMB9 PSMC2 KIF2A AP2A1 DYNC1I2 DYNLL1 SEC23A AP2M1 CD74 KIFAP3 MARCHF1 AP1S2 PSMD7 KIF26A CTSD FCGR1A SAR1B CLEC4M DCTN2 PSMB2 PSMC5 SEC24C KIF2B ACTR1B ACE DYNC1I1 B2M PSME2 IFI30 DYNC1H1 DCTN6 PSMD8 OSBPL1A PSMC4 IKBKG DCX TAP1 PSMD10 PSMA1 PSMA8 AP1S1 KIF18A

Column: 41467_2024_49824_MOESM9_ESM.xlsx-Sheet1-Unnamed_5
Genes (79): ADGRV1 UBE2B GLP1R PDE4A DGKQ NPY2R KSR1 ADCY1 AKAP4 PDE3B TCIM RASD2 HTR5A PCLO CAP1 ADGRG6 DEFB1 GNAI1 PRKACA PDE3A CAP2 GHRHR SPATC1L NDUFS4 LPAR1 PRKAR1A ADCY2 EPHA5 TCP11 CALCR AKAP12 EIF4EBP2 CDC34 GIPR MGRN1 AHR SCTR PDE11A SOX9 FFAR4 MC1R RXFP2 ADCYAP1 CRH AKAP6 ADIPOQ PRKAR2A PDE7A RGS2 PDE4D GPR62 CRTC3 GAL CGAS PRKAR1B IAPP MIF PRKX GPR61 AKAP14 PDE2A ADRB2 PRKACB UCN GIP PEX5L RNF157 RIMS2 SCT APLNR RAMP3 PDE7B MAPK7 RAPGEF4 RAPGEF3 RAPGEF2 OR51E2 PRKAR2B CREB1

Column: 41467_2024_49824_MOESM9_ESM.xlsx-Sheet1-Unnamed_6
Genes (21): THRB TMEM176B FCGR2B SLC5A5 ZBTB46 NKX2-1 THRA SLC26A4 TG TSHR DUOX1 HLA-G FOXE1 GLIS3 LILRB1 DIO2 TMEM176A DUOX2 DIO1 PAX8 TPO
